Paper: PMC12406551
Gene lists read by software from the paper's tables and supplementary files (Rummagene). Names were converted to human gene symbols, whatever the organism studied; row order is not kept.

Column: 12957_2025_Article_3975.nxml-Table_1-Gene
Genes (6): KIR2DL4 CD247 RAC3 ICAM1 IFNAR2 GAPDH

Column: 12957_2025_Article_3975.nxml-Table_2-Gene; 12957_2025_Article_3975.nxml-Table_2-Ensembl_ID
Genes (32): IFNAR2 CD48 ITGAL LCK ICAM1 PIK3R5 PTK2B ICAM2 FAS VAV1 LAT PRF1 KIR2DL4 RAC3 VAV3 FCER1G TYROBP LCP2 FCGR3A CD247 KLRK1 NCR3 SH2D1A CD244 FASLG GZMB IFNGR1 RAC2 HLA-A PIK3CG ITGB2 GRB2
